Paper: PMC9023502
Source: Rummagene, which extracts columns of genes from supplementary tables. Genes are given as human symbols even where the study used another organism, and not in the table's order.

Column: 41523_2022_417_MOESM3_ESM.xlsx-Sheet1-Unnamed_2
Caption: aligned to the human reference genome (NCBI Build 37) by the Burrows-Wheeler Aligner (version 0.1.**2**)  Dataset 2
Genes (72): SETD2 SOX9 GATA3 CUX1 FGFR2 PRKN SMO FLT4 RPTOR KMT2C TP63 ATRX CCND3 PTPRS CCNE1 NF1 RAD21 GNAS ATM KMT2A ERCC4 APC PTPRD ZRSR2 SUZ12 ARID1A AR NTRK3 LIMK1 CDK12 POLD1 ATP6AP1 BCL11B TOP1 RTEL1 BTG1 BCR CDC73 GATA6 MAGEA1 KEAP1 HDAC6 VHL GRM3 LIFR CARD11 AMER1 PIK3CA ARID3A FANCG IDH2 SETBP1 TCF3 SMC1A NOTCH3 PTEN TP53 TNFAIP3 PHF6 TLR4 NOTCH1 KDM5C MUC16 SETD3 TBX3 DNMT3A TAF1 EPHB1 FAT1 CIC MED12 BACH2
